Gene lists read by software from the paper's tables and supplementary files (Rummagene). Names were converted to human gene symbols, whatever the organism studied; row order is not kept.

Genes (10): CD24, KRT14, POU5F1, AR, SOX2, PROM1, BMI1, KRT5, CD44, NANOG
Column: 13287_2018_Article_987.nxml--Alias
Caption: Foster City, CA, USA. The sequences of primers used are listed in the Table **1**  Nucleotide sequences of primers used for quantitative polymerase chain reaction analysisCD24CD44CD133CK5CK14NANOGBMI1OCT4SOX2β-cateninARPSAKallikrein 2β-actin

Paper: PMC6158801
